Paper: PMC13598738
Gene lists read by software from the paper's tables and supplementary files (Rummagene). Names were converted to human gene symbols, whatever the organism studied; row order is not kept.

Column: v1.xml-Table_1-Exposure
Genes (9): SERPINA1 SERPINA10 SERPINA11 SERPINA3 SERPINA4 SERPINE2 SERPINF1 SERPINF2 SERPING1
